Source: Rummagene, which extracts columns of genes from supplementary tables. Genes are given as human symbols even where the study used another organism, and not in the table's order.

Genes (2166): KIAA0513, LRWD1, CDA, DNAH2, MTMR3, SLC33A1, SCN9A, UIMC1, DOCK4, ZCWPW1, STARD5, KDM5B, PIWIL4, S1PR4, AFF2, USB1, ADAM8, GSTO2, CLK1, OR2B2, SAMSN1, SPATA1, TP53INP2, GSK3B, PPARG, MLLT1, MCC, PDYN, TNFAIP6, EMC4, SPTY2D1, HIPK3, UBAP1, KCTD9, TRAPPC6A, PKN3, FPR1, NDST1, AGPAT2, TREML2, HAPSTR1, PRDX2, GXYLT2, MBD6, OR52W1, PLD1, TSHB, VASP, SLC68A1, GRN, CYSTM1, C5AR1, THEMIS2, NFKBIZ, OR10P1, FKBP15, GLI1, ZNF839, SPI1, CNTROB, RARA, RPGR, PNPLA1, OSTF1, SUCNR1, SPOPL, C22orf31, TM7SF2, SDHAF3, MNT, IFI6, LTA4H, TTLL4, MSRB1, FRAT1, TET2, ADCY10, ZNF763, ACTN1, CCNG2, GAL3ST4, MYBPC1, PIM3, CD59, CAB39, NADK, FOS, ITPRIP, VCP, CAMKK2, CDCA3, BCKDK, ATP11A, RPA2, ELF5, SSH2, FPR2, CLCN4, NHERF4, EIF4E3, MOCS1, NINJ1, CASP9, EML6, ERV3-1, HK2, TMEM154, BLTP3B, IL18R1, TMEM91, F5, DNAH17, TOB1, CIMIP2A, ACTR3, APPL2, CUX1, IRS2, RILPL2, GJD3, CD177, TMCC3, QPCTL, BASP1, TMEM121B, PGS1, ARHGAP27, HCLS1, SMARCC2, SORT1, PVALEF, CSRNP1, KAT8, UBE2L5, PRKCZ, NLRP3, TCFL5, SERPINB10, PGPEP1L, PDLIM7, NUP85, CDKL5, ZNF394, APMAP, DPM3, CAP1, CLMN, EXOC8, AGTRAP, CA12, PLEKHO2, LOC107987269, TRPM6, C3orf22, TMIGD3, AOC2, NATD1, PADI2, MID1IP1, FAM185A, AP5B1, RNF19B, TDRD9, KBTBD7, IFNAR1, SCRG1, RAP1A, DCPS, MOB3A, TSSC4, ZYX, DDX19A, SLC25A28, LZTS1, LAMC2, COP1, ITGA7, PRPH2, NAGS, KIAA2013, ITPKC, NCF2, CNOT11, P2RY2, RASL11A, TUBB4B, HLX, IGSF3, RABGEF1, SLC9A1, PRELID1, EVI2B, H2AC18, ZNF552, EIF1, MARK2, MAOA, KIFC1, GPR3, NLRP6, DEDD, NCF1, MCEMP1, ADAM19, ELOC, FEM1C, RHD, ZFP36, CD55, AIG1, LOC102725035, PRSS8, AQP9, TMED5, NHSL1, KCNG2, RERE, WFDC12, GPR108, LPAR2, NSUN4, BRWD3, UBE2S, NUP50, ACE2, SLC25A13, CACNA1E, UNK, ZFP36L1, LYPD8, ACOT9, HIVEP1, C16orf86, SYNJ1, CYP1B1, C11orf42, TOX2, MED11, CABYR, ADGB, MAB21L3, SLC43A2, CATSPERG, PER1, BNIP3L, AMD1, WBP2, DOK1, CD63, SDK1, ZNF655, ATXN7L3, GRAMD1A, MLX, SENP3, RCN3, LIPK, RNF40, CKAP2L, RNF183, ALPK1, DNTTIP1, SRXN1, TMEM88, ST7L, MPZ, SV2C, HEBP2, MZF1, STX4, ZNF429, TOPAZ1, HJV, HAS1, TMLHE, NECAB1, IL1A, RGMA, MNDA, IMPDH1, OR7C1, GABARAPL2, NFKBIA, LOC400499, VNN2, GNG10, MCOLN1, GNB2, FBXL12, KIAA0825, PACSIN2, MKRN2, IP6K1, BEST1, TPD52L2, EPB41L5, RCOR2, AGTPBP1, A3GALT2, PPP2CA, CANT1, FCGR1A, CBS, LSMEM1, SPATA2L, CCPG1, WDFY3, MYH11, ATP6V1B2, CDK10, DPH3, SLC49A3, PRRG4, TLR2, GATAD2B, PPM1D, ARHGEF40, MPC1L, CDS1, GNA15, PARP2, FHIP1B, SERPINA1, SLF1, FOXO3, RD3L, MAST3, BCL2L13, OSBPL11, BTBD19, IFNL1, LRRTM2, SDC2, SECTM1, SLC2A3, FOXRED1, PIK3IP1, CCDC51, EGFL7, PHTF1, SPINK9, MASTL, ZNF333, MAPKAPK2, RHOG, TLR4, KCNH7, MYD88, GPR173, MISP3, VMP1, LYPD4, OSBPL9, RASGRP4, LPP, GMPR, ARHGAP9, TCP11L2, ZNF804A, CYTH4, IFIT2, SPTBN4, NR4A3, HYAL2, SLC2A14, PLB1, PLXNA2, MEPCE, GABARAP, HRH2, DEF8, ABI3, ADM, RUMY3, FABP6, METRNL, NT5C2, BCL6, MIA2, BCL10, WDFY4, PLEKHG6, ZNF219, SEC61A2, H2BC5, NEDD9, SCN1B, MCL1, PTPN7, CHD7, FGF13, ADAM9, CMTM2, HLTF, RNF130, ALDH4A1, ARHGEF17, THBD, FMNL1, SLC49A4, NRARP, AP3S2, KIRREL3, CDKN2D, SMCHD1, NAA38, PROK2, KLHL8, LETM2, TYMP, FAS, FOSL1, UBR4, YIPF3, PEAK3, PRDM10, TNFSF10, TIGD4, TREML1, TAFA2, SLC35A5, MAP1LC3B2, SLC35A2, ZNF608, TAF6L, SLC46A3, MYO1F, MRPL16, ZNF672, CHMP1B, RBP5, SPRTN, STK16, STX10, OLFML2B, AGFG1, TRAPPC14, MIX23, ZSWIM4, CATIP, DDX50, TALDO1, IL17C, LYRM1, GTF2IRD2, RELT, ALOX5, OSGIN1, CHIC2, IQGAP1, C19orf67, BRI3, MAFF, TECPR2, TSPO, MYO7A, PGGHG, BTNL3, SHE, LOC105375112, PLPPR2, DOCK5, GLT1D1, BYSL, MYH7B, TPST1, KLHL21, SLC66A2, ZFAND5, PVRIG, KAZN, RAB34, ANP32A, GIGYF1, CHST11, FOLR3, TSC22D3, KIF24, TMCC1, ANKRD22, SNCA, CPD, TMEM132A, CXCL1, PRDM5, NACC2, ZC3H12A, PLAGL1, ZNF281, IL1RAP, INAFM1, RNF149, CMTM4, GRAMD1C, IAH1, FAM168A, HINT3, ZNF746, KMT2D, SFXN5, TM2D3, ALPL, CFLAR, AKNAD1, EIF2D, YWHAZ, SELPLG, CDK5R1, ZSWIM6, NTNG2, MAPK3, SAMD4B, ELAPOR1, RCOR1, SRBD1, PLSCR1, LEMD2, JMJD6, PLIN3, ZCCHC2, PHF11, TMEM164, SQOR, RGL3, LRRC57, CAPN3, ARL10, PILRA, DENND3, BNIPL, ASAP1, TBC1D14, HSH2D, RNASE6, TPP1, PLAC9, CYRIB, HMGB2, DHTKD1, P2RY13, ZNF200, CXCL2, XKR8, KIF1B, RTL5, ZDHHC12, MXD1, GAB1, CSF2RB, SMIM29, CCDC134, EMX1, PPCDC, IFNK, TRIM8, TMEM150A, EXOSC7, SLC6A6, CRELD2, RNLS, TGM3, RAB5IF, DPEP2NB, CKB, MTF1, MINDY4B, DEPDC4, NR1H2, GPR68, P2RX4, KIF3C, MARCKS, UBC, HSPBAP1, FSCN3, ZFYVE16, CREBBP, DDX41, SSH3, RS1, RIC8A, LENEP, EXOC3L1, AREG, PAPLN, PSTPIP2, USP32, CARD16, HERPUD1, PIGBOS1, NECAB2, RAMP3, SLA2, FHIP2A, S100A12, NPL, TDRD1, NECTIN2, KLF9, PHETA2, NSD1, KCNJ15, BAIAP2, C1QTNF7, ALOX5AP, DDX60L, TREML4, PARP9, AZI2, ZMYND15, REM2, STXBP5, TOR1AIP1, LATS2, CHCHD5, FBXO40, CDC123, GINS4, GUCY2C, TCIRG1, MSRB2, LIPC, ETF1, CLEC1A, ANKS1A, SLC6A20, EBPL, RBM23, UBE2B, RDH5, LOC105373989, TIMP1, SLC16A3, SH2D6, TSPAN2, SOS2, DGLUCY, CEBPA, PSD, TMEM272, TCP11, ZC3H4, OR6N1, FOXD4L1, SERPINB1, FAM76B, ERCC5, ANKS3, MFN2, MGAM, HLA-A, IL1R2, ZCWPW2, THBS1, OASL, FGD4, GARIN1A, RCAN1, CKS2, SYT2, TMEM184B, ZNF768, COQ7, SRA1, DRC7, MPZL1, LRRC71, SYN2, STK17B, TSLIG3C, ATP6V0E1, DLEC1, RALBP1, PLK3, FSIP1, KLHL22, CLEC9A, CATSPERH, FURIN, ZSCAN5A, DCUN1D2, TMEM252, SWSAP1, APOA2, SLC5A9, SNX10, IFRD1, ASPH, CASP5, CLEC17A, FABP5, NUDT5, ANTXR1, WDR74, GPR141, RFC2, MLNR, DNAJB9, POLM, DDX21, EGR1, EXT1, OR2B11, ARK2C, CASP4, ZNF18, RNF175, GADD45B, NAMPT, M1AP, KIF27, NCOA2, MAFG, BNIP2, CSGALNACT2, PANX2, MEFV, LITAF, RAB31, SATB2, NAB2, C10orf105, TBC1D30, LILRB2, CIMAP1B, BTN1A1, GCNT7, ECE1, BCL2A1, UBE4B, SIGLEC5, QPCT, GPATCH11, S100A11, RELL1, TIPIN, SHKBP1, CPEB2, RAB33B, OGFRL1, PPIL3, PRICKLE3, CFAP184, XPNPEP2, OPA3, ZFC3H1, VSIG4, HDGFL2, FRY, OLAH, SLC50A1, ABCA7, SLC16A5, SLC12A9, TLE1, RIN3, SLC8A1, NHSL2, SLC19A1, LBR, C9orf72, ACOX1, MBOAT1, BTNL8, TSC22D4, MYLIP, KLF5, MKNK2, HEXIM2, ARIH1, GPR61, MED29, EIF4G3, SPATA46, GALC, ZBED11, DENND5A, ALCAM, SLC11A1, WDPCP, RGS19, PHLPP1, DUSP1, SIRPB2, COL18A1, B3GNT2, APBB3, MX2, TMEM132D, CREG1, FAM131B, GPR137, SH3GLB1, FES, DBNL, HCK, CDC26, WWP2, NLRP12, TPRG1L, FBXW7, TUBA1A, JMJD1C, KIAA0232, PRMT5, KCNJ2, PSENEN, SLC37A3, PRKD2, ST6GALNAC1, CARD19, GRIP2, PRKCQ, SELL, LAMB3, PPM1F, LILRB3, DSC2, ABHD5, BMP10, UBTD1, MATCAP1, SPRED2, ZNF787, MUL1, HAUS4, ADAR, PHF23, SGK1, CPEB4, AZIN1, FCGR3B, POLA2, GALNT7, UBE2D3, NDUFB3, CHSY1, ADGRG3, CYP27A1, NSUN7, RNF181, YPEL5, ITGAX, STEAP4, ITIH1, CPQ, C17orf107, COL9A2, TSHZ3, MMP24, TMEM120A, TENT5B, DBN1, ERGIC1, PSMC3IP, ZNF487, CACNA1A, SMPDL3A, ETFDH, TACC3, POP5, BIN3, MFSD6L, PLK2, SMU1, UCKL1, IRAG1, CHMP2A, RIT1, LAPTM5, SLC22A1, CPPED1, COQ10B, DYNLT4, UBXN2B, SLC25A19, HDDC3, GTF2IRD2B, MTHFS, FCHO2, CD93, MYO16, HCAR3, INHBB, EGLN1, STAT5B, R3HDM4, GNAT2, RRP12, GAB2, IKBIP, ACTR1A, CNNM2, TBL1X, PPP4C, STARD13, MICAL2, KRABD3, REPS2, CCR1, GGT1, IL1R1, CEBPB, ECHDC3, CMTM1, CCND3, GDPD3, ADGRA2, CLTRN, KATNIP, IFNGR2, HCST, PANK2, NAV3, PHKG2, PPP4R1, ANO10, CD53, H2BC18, YPEL3, HPD, TMEM50B, RBMS1, LY96, EPHB4, RASSF2, BACH1, SOWAHD, ZNF586, GAA, PTRH2, ACSM4, NRDC, LRP3, SRPK1, NOD2, BTBD2, TLE4, CD1B, B4GALT5, HSPB9, RLBP1, IRGQ, LIPM, ERLIN2, KLF4, LPCAT2, NELFCD, PRKAR1A, TBC1D7-LOC100130357, PLAUR, NOXRED1, RAB1A, CPNE4, ADGRE3, NIN, RNF24, CCDC122, NAGK, TCAIM, S100A9, RAPGEF3, RAB32, ING2, OSER1, LRRK1, GNAZ, CD83, GDF15, CRYBA1, CYBA, SLCO4A1, NFE2L2, PTPRE, GCA, RNF13, FBXL5, PMAIP1, SRGAP2B, NDST2, OXSM, GNAI3, BGLAP, DCBLD2, SPIDR, OR56B4, SLC16A8, AGO4, ITGB4, ERLIN1, PYGM, RENBP, ID1, APBB1IP, RGSL1, VAPA, TFEB, IL1RN, BMX, XPC, FCGRT, CHPF2, SS18L1, CLTCL1, ORC3, ACSL1, DDOST, USP35, HSPA6, RET, MAP2K3, ARAP1, N4BP1, IL1B, RTN4, RALB, ATOSB, VEGFB, TMEM43, SWI5, MFSD1, PELI2, GAS7, NFIL3, ARPC5, IKBKB, ELL2, MRPL55, CACUL1, HFE, SIGLEC9, CEBPD, BSND, HPCAL1, MAPK13, GCC1, PGD, LSP1, ALKBH4, ORM1, TCN2, AFG2B, KMT5A, LIPF, CERS1, TSPAN18, TRIQK, ZBTB48, ERBB2, ARSG, KMT2E, TMBIM4, RASSF3, ARAP3, GPX4, CDCP1, SPATA2, UPP2, ZAR1L, RNASET2, CLEC4E, LCMT2, WAS, NDUFAF3, SRGAP2, TAS2R40, SEC14L1, ARID3A, ST6GALNAC2, TADA2B, RFX1, CEP68, ZNFX1, ETV7, ZCCHC14, CCDC71L, DRAM1, KIF13A, SLC25A37, F11R, ITGAM, HIF1A, ANXA3, CDK19, C8orf88, UNC5A, ST3GAL2, CRISPLD2, NDUFAF6, PGAP2, MYNN, ZNF396, TREM1, APOBEC3B, ARHGAP26, BID, HOOK2, GSN, ALDH2, GLUL, PPP1R15B, SVIL, PYGL, KDM6B, TFE3, MMP25, RSAD2, TSR3, ICAM3, LOC105369669, PKD2L1, INTS6, ANXA9, TRABD, NUPR1, RAB24, TRMT1L, CHMP2B, ARL3, LILRA6, PXN, GABARAPL1, CCDC13, EGLN2, H2BC21, IL6R, TG, STXBP3, IKBKG, CD58, GNRH1, EXOSC5, DCST2, RAP1GAP, OSBPL2, IFIT3, LMNB1, INPP5K, THOC5, HCAR2, MNMIP1, CNTNAP3, SH3BP5L, FKBP8, RAB11FIP1, MINDY1, SPTB, KDM6A, TUBD1, IER5, HOXA5, UPB1, IQSEC2, IL27, CFAP119, PHC3, LRRK2, DAPK2, IGSF9, STARD10, CEP63, EDN1, NSFL1C, ISG20, JUN, REL, NIPSNAP3B, SLC31A2, TRPM2, CEP295NL, BPI, SULT1B1, AMPD2, PRSS53, PCNX1, PNPLA8, HMGCL, VPS18, YIF1A, LHFPL4, TNFRSF1A, IMPA2, IPMK, ARL11, WDTC1, CCL20, BLOC1S6, LOC112267968, RNASEK, SLC25A11, CDH23, KCNS1, UBE2D1, JAK3, CXCR1, RRAGD, SLC22A15, ANXA11, ING1, SEMA4A, TM2D2, LRFN1, SLC15A3, TBC1D1, ZNF438, TMEM117, EXOSC4, ATG2A, IRF2BPL, CLVS1, RAB7A, NOCT, BEAN1, TMED1, TRPM4, HAL, CYP1A2, VSIG10, TMEM11, DAAM2, NOTCH1, TUBGCP2, TRPV4, SMTNL1, CPM, IL17RA, RGS2, EFHB, HECW2, TRPM5, BTG2, CCM2L, CAPZA1, TOR1A, ELF2, PRMT2IP, PHF24, TRMO, SCNN1A, MXI1, SND1, MMP8, PICALM, NFKBIE, TBC1D7, PPP1R3B, ACYP2, HBB, UBL3, SUCO, CTDP1, NDUFS8, SYP, CEACAM6, LIMS2, NDEL1, SLC10A1, KLF6, SOCS1, FAM174A, GNG5, GPAT3, IGF2R, PYCARD, NMI, ADAMTSL4, DGKE, LTBR, LAPTM4A, H4C1, TBC1D20, PRCD, USP4, COL4A1, CAMK2G, SUPT20HL2, DKC1, PTP4A1, AMMECR1, ITM2B, FGR, FSCN2, HES4, EPOR, ANKS1B, RAB2A, GBE1, HSPA5, MTMR11, COQ5, CHD1, ANLN, CLDN9, LHFPL5, SLC9A8, IL36R, BCAS1, TMPRSS2, SERTAD3, APLP2, DAGLB, C19orf38, CLCN2, MBP, CREB3, NCF4, SIRPA, GPCPD1, SOD2, RAB36, SLCO3A1, ALPK3, ZNF668, MGST2, RUMY1, ARRB2, LRRC25, RNASEL, VNN1, CSNK1D, TKT, KCNB1, SIRPB1, EIF4EBP3, NFASC, DCTN2, PFAS, TMC7, FBXO33, NUAK2, RFX2, USP15, ANKRD13A, WWC3, NQO2, CXCR4, RNF103-CHMP3, ZPR1, KLF7, CAMK2B, MRPL14, MIDN, PADI4, ADGRE2, MKNK1, AMPD3, TMEM92, G0S2, FCER1G, BAZ2B, MAP1LC3A, MYADM, SH2D4A, DRC12, SERPING1, TLR1, MAP4K4, SPATA32, WDFY2, SEMA4B, PPP1R12B, RNF10, ST6GALNAC3, LOC107987462, TIGD3, JDP2, TMEM71, SPACA6, MFAP4, SBNO2, FLT3, VSTM4, FAM20A, PTX3, IFITM10, STAT3, LAMTOR4, JPT1, IER3, ZNF385B, NMNAT1, TMEM167B, KCNK7, FAM86B2, LACTB, PGLYRP1, RHEB, SECISBP2, STIL, ARID5A, BCORL1, MAP2K4, MON1B, CCDC181, NAPSA, KDM1B, ZFAND2A, SKIL, TRIB1, PEX5, FANCG, KLHL15, FLOT2, GYG1, ZFTA, CLEC18B, TRIM25, HNRNPA3, PGAM2, PPME1, DPEP2, TIMM23, TUBA4B, FRAT2, LRP10, JAML, RAB27A, SUN2, MPZL3, IFNGR1, RAB43, RBM47, MAP1LC3B, RAP2C, RAF1, SAMD15, FUT7, SDF2, GNS, LMO2, AOC3, NKX6-2, FGFR1, NPEPPS, GALNT14, ATP6V0B, SPRY3, EREG, CYP4F3, RHOB, HOXA2, SIPA1L1, SLC71A2, ABHD4, ADIPOR1, SLC45A4, TMX4, RMI2, TNFAIP2, IL18RAP, CHKA, CRK, MLKL, BICDL2, NFE2, PFDN1, TEDDM1, ERGIC2, TLE3, NACAD, LGALS1, CAMK1D, EVA1B, TNFSF13, C16orf90, CNPPD1, XPO6, HBA2, FKBP5, PIGB, LMBRD1, EIF4A3, YBX3, SHBG, AGO3, CD14, SLC30A6, FFAR2, HDAC1, EIF5, TTC21A, PSMB7, LYSMD4, MGRN1, DYNC1LI1, CPEB3, GRB10, HMGCS1, ICAM1, LKAAEAR1, IST1, RND2, FLCN, DHX34, LOC730098, CLEC5A, PLOD1, SERPINA11, MTX1, ASF1B, ZBTB18, RTF2, GMFG, MDM2, MERTK, SULT1A1, ARID4B, FAN1, TFB1M, STAT6, PAK1, LGMN, TXNL4B, PIGU, CREB5, S100P, GLP2R, CFAP45, PRPS1, DRD3, ARHGEF11, IDS, PRRT1B, APOBEC3A, RAPGEF2, CTBS, DHRS7B, STX5, IL10, CDADC1, CHST15, BTLA, MAN1A1, JUND, IFIT1, OARD1, GPSM3, IFITM2, CDC25C, ICAM5, APBB2, CLEC7A, SMPD2, MTG2, ZBTB47, LOC105376335, CFAP276, CAMK1G, DACH1, PLXNC1, EIF6, LRG1, SOX6, KCNE3, ARL4A, FTL, KRT13, VIM, RMDN2, SPSB2, INKA2, LYN, GADD45A, MMP9, CNRIP1, CLEC4D, RNF103, CASS4, NOP10, G6PD, TSFM, EFNA1, UPF1, FTH1, POLR2J, LAMTOR5, CCNJL, CEP83, CYREN, TTC39A, SNRNP35, LIPN, PIP4P2, OAZ1, C11orf71, IQSEC1, PRR13, MYBPC3, IDI1, LRIF1, ABTB1, TGFA, TBX6, SCRT2, PPL, CCNL1, ZBTB34, MAGI3, PSEN1, SREBF1, INPP5A, CELF3, BCKDHA, DHRS9, TBC1D10B, GNAQ, MAGIX, ABCA1, IGDCC3, NUDT16, BLOC1S3, CEACAM4, CFAP58, TNFAIP3, LIN7A, FAM53C, PPP1R12A, GUCY2D, MVP, LMTK1, TBXAS1, ZNF250, ADARB2, RXRA, LMTK2, RELB, TUT7, C1orf122, CXCL16, ZBTB7B, SLC36A3, PNPLA2, SLC12A6, WDR26, ISG15, ANKRD9, SAT1, AXDND1, IGFL4, SLC36A1, ARK2N, ZNF445, SPTLC2, SH3PXD2B, KDM4B, EYA3, GPR37L1, SFXN4, TNC, H3-3A, LRRC17, OXSR1, ABHD12B, FADD, HBEGF, PGCKA1, C12orf76, SERINC4, PLEKHG3, CDKL3, PTPRN2, PDZD8, GLYR1, NBEAL2, CNN2, MAEA, UPP1, SLC19A2, ABHD2, ABCG1, ITPRID2, SGO1, KIAA0319L, DDIT4, METTL23, ADRM1, SPATC1, POLG2, NANOS3, C1RL, UBE2R2, STAG3, MTARC1, PDE6H, TAS1R1, CCAR2, FOXN4, OR52N2, APAF1, PGM2, SNX27, UNC13D, SUDS3, HOMER3, PLEKHG2, PFKFB4, STX3, BLOC1S2, DCAF4, CHRNB2, UBR5, DNAJB12, TOM1, NKD1, HIP1R, HEXD, IL17RC, RGP1, HIP1, TBKBP1, CAMKK1, BOD1L1, TMEM143, CCDC170, MCTP2, TCEA2, TLR8, IQCN, ASAH1, LONRF3, IFITM3, HSDL2, CD300LB, TPCN2, ABHD16B, NQO1, JCAD, CIB1, KLHL2, TOR1B, DDIT3, FAM177A1, RTN2, KCNS2, CDK14, GRINA, ARHGAP24, OTUD1, UBAP2, WBP1L, CNGB1, GSTZ1, PFKFB2, RBM7, CREM, RALGAPA2, FAM234A, ZNF319, CST7, SH2B2, FNDC3B, ATP6V0C, FUZ, PRSS27, WFDC5, CDK2, RIPOR2, ACBD7, ISL2, CLRN1, SEMA3B, CXCR2, PRKCD, ATG16L2, PHF21A, SEC24A, PPP1R35, PDLIM2, ERF, SH2D3C, MLF2, ACVR1B, RNF138, ART1, TMUB2, TNFSF14, MAN2A2, H2AC19, IHO1, POR, SKAP2, CR1, PHF12, ST20-MTHFS, MVD, STX11, TSPAN16, LARGE2, RABAC1, LOC107987425, BCAT1, ZNHIT1, NSMAF, CD300C, SLC67A1, NUP210L, EXTL3, SIPA1L2, SPATA6, THBS3, TSC22D2, SAMD8, CHI3L1, PHC2, SLC44A2, CKAP4, OTX1, BST1, KREMEN1, ALKBH5, IFITM5, APOL2, PNRC1, FRMD3, JADE1, MMP24OS, PLIN5, FLT1, RUBCNL, MED23, GMIP, ATP6AP1, TIRAP, RGL1, TMC5, ABHD3, C5AR2, TTPAL, CC2D2A, TYROBP, AGMO, BEND7, IER2, C8orf58, ADAMTS2, MBOAT2, ALDH3B1, TPTEP2-CSNK1E, ZDHHC9, APOBR, ACSL4, FOSB, PRICKLE4, PPP1R27, PLIN4, CDC42EP2, BABAM2, CTC1, TNRC18, ADORA2A, HELZ2, NFAM1, SLC36A4, H2AC6, UBALD2, AKIRIN1, COQ2, NFKB2, BAIAP2L1, GADD45G, RNF135, ATP6V0D1, BCL3, QRICH2, UVSSA, ACAD9, SLC9D1, COL8A2, SIRPD, SEMA6B, UBLCP1, NLRX1, TP53I11, NEFH, RGS16, ATP7B, GBA2, ETS2, BBC3, NECTIN4, PPIF, CXCL8, TMEM52B, H3C13, PAQR6, LCN2, PFKFB3, PEF1, MAML3, NDUFS2, VEGFA, NR4A2, TAS2R39, TMC3, SERTAD1, NBR1, JUNB, PREX1, ZNF516, MCF2L2, SLC22A4, CEACAM3, SHF, ZNF574, ALOX15B, MED25, NRBF2, TANK, DYSF, ZNF687, PRCP, CHRNE, RBP7, SLC35A4, MOSPD2, TNFRSF10C, ANPEP, RAB5B, BAZ1A, IFIH1, RNF145, IL4R, TDP2, PPP1R15A, SAPCD2, VPS37C, IL10RB, MFSD11, RAB3D, PARP12, CXCL6, PDLIM4, HYPK, MEGF9, UBN1, CSF3R, CITED4, CD82, MAP3K11, RAB42, FBXO24, SLC35E4, BLOC1S1, VSIR, STK3, CYP17A1, ZNF467, SHISA5, STK40, APOF, IRF2, FCGR2A, CRACDL, ITGA5, SIRT3, MYH10, FNDC11, IRAK3, HBA1, NR6A1, CHMP3, RASGEF1A, NIPAL4, C3orf62, NABP1, LYVE1, FOSL2, NIBAN1, H3-3B, P2RX1, LOXHD1, OPLAH, FBRS, ENDOU, C6orf62, CD163, PELI1, CDC42EP4, PLBD1, AKIRIN2, CUEDC1, SLC9A4, DYRK1A, CEP57L1, COL27A1, SLC51A, IL13RA1, CNIH3, ROPN1L, TLR6, DNAAF11, TRIOBP, ZNF230, MXD3, NARF, FCHSD2, H1-0, C1R, NOAZFP, COMTD1, RAB21, RTN3, PURB, RAPGEFL1, HYAL1, CA4, WFDC3, CYB5R4, MAPK14, ARPC5L, DGAT2, TNNI2, EHBP1L1, ZDHHC18, GPR84, HK3, TCN1, EHD4, TSG101, C16orf46, RP2, PABPN1, LAMP2, MYL11, DHRS13, AMDHD2, NTSR1, SPAG9, HDGFL3, PPP1R2, SNAI1, FGD3, FBXO34, SUSD6, ADPGK, CANX, RCHY1, SMG7, KCNRG, ACO1, C3AR1, NFKBID, RBPJ, E2F3, SETD3, TMEM216, VSIG10L, ANKRD13D, CCDC157, ARFGAP3, WBP4, ANKRD42, TOMM34, TNFSF13B, SOCS3, S100A7A, TIMP2, EXOC6, CHDH, SHOC1, GTSE1, PLXDC2, SLC25A44, GLTPD2, SLA, SAP30, DNAJA1, CFP, LINGO3, DEDD2, INHBE, CASC3, KY, RAB20, SGMS2, MYEOV, LOXL1, TFF3, YIPF6, ST8SIA4, MYO15A, STXBP2, SLC26A8, NSUN6, DDX39A, TK2, HDAC4, TZMP1, DNAH14, SACK1C, DOK3, NUMB, RGS14, TAGLN2, HRH3, NBEAL1, S100A6, FAM217B, CRTC2, CTSD, ST3GAL4, IGF1R, PAGE2B, CREG2, ZBTB16, QSOX1, GPR27, PTAFR, GYS1, CDC20, GK, MACROH2A1, ASPRV1, ELL, CDH26, ULK1, RESF1, TUBA4A, CLDN6, OSM, XTBD1, UBE2H, RHOBTB3, FNIP1, GLIPR2, H2AC20, KCNE1, ROCK1, FMN1, ORAI2, QKI, PCTP, S100A8, SLC4A1, KIAA0040, TULP2, ODAD1, WLS, SRGN, FGGY, ARL8A, LAT2, MME, TNIP1, FCGR3A, ADGRV1, ADGRE5, CSNK1A1L, PACC1, ANKRD34B, CIB3, MSL1, F2RL1, INPP1, SMAP2, ERN1, TRIM13, ELOVL5, ZMIZ1, CCDC9, RSPH14, RNF144B, CPNE2, SORL1, INTS9, PGM1
Column: Table1.xlsx-Differentially_expressed_genes-GeneID

Paper: PMC12518073
